Source: Rummagene, which extracts columns of genes from supplementary tables. Genes are given as human symbols even where the study used another organism, and not in the table's order.

Genes (9): C12orf57, C2, C3, C4A, C5, C6, C7, C9, OCA2
Column: main.nxml--Sub-Sections
Caption: An outline of the ODD is shown in **Table 1**  Outline of the adapted ODD protocolModel purposeEPTheoretical and empirical backgroundC2C3C4C5C6C7C8C9C10Sub-modelsISc

Paper: PMC8374244
